Gene lists read by software from the paper's tables and supplementary files (Rummagene). Names were converted to human gene symbols, whatever the organism studied; row order is not kept.

Genes (6): C3, TMEM119, PRNP, TREM2, CD68, GFAP
Column: 40478_2021_Article_1261.nxml--Abbreviation
Caption: used for immunohistochemistry and Western-blotting along with their working dilution are listed in Tables **1**  List of primary antibodies used for immunohistochemistryCD68CD230C3GFAPIba1apoENeuNTMEM119TREM2

Paper: PMC8474943
